Paper: PMC12759265
Source: Rummagene, which extracts columns of genes from supplementary tables. Genes are given as human symbols even where the study used another organism, and not in the table's order.

Column: JCMM-30-e70971.nxml-TABLE_2-Protein
Genes (20): ANXA5 CASP3 CTNNB1 CXCR4 EGFR ERBB2 ESR1 HIF1A HSP90AA1 ITGB1 KDR MAPK1 MAPK14 MAPK8 NFKB1 PLAU PPARG PTGS2 SIRT1 SRC

Column: JCMM-30-e70971-s001.xlsx-SwissTargetPrediction-Unnamed_1
Genes (98): ABCB1 ABCG2 ACHE ADCYAP1R1 ADORA1 ADORA3 AGTR1 ALOX12 ALOX15 AURKA AURKB BACE1 BCHE CA14 CALCA CASP1 CCR4 CCR5 CHEK2 CNOT7 CNR1 CNR2 COMT CTNNB1 CXCR1 CXCR2 CYP19A1 CYP1A1 CYP1A2 CYP1B1 DUSP3 EGLN1 EP300 EPHB4 ERBB2 F10 F2 F7 FASN FBP1 FLT4 GCGR HSP90AA1 HSP90AB1 HSP90B1 IDH1 IGF1R IKBKB INSR KDM1A KDR KISS1R KLK1 KLK2 KLKB1 LDHA LDHB MAP2K1 MAP3K8 MAPK1 MAPK3 MELK MET MPI MTOR NFKB1 NOS2 NUAK1 OPRK1 PDK1 PIK3CA PLAU PLK4 PRKACA PRKCA PRKCB PRKCD PRKCE PRKCG PRKCH PRKCI PRSS1 PSMG3 PTGER3 PTGES PTGS2 PTK2 PTPN1 RARA RELA RPS6KA3 RYR1 SERPINE1 SIRT1 SQLE SRC TEK THRB

Column: JCMM-30-e70971-s001.xlsx-Targetnet-gene_name; JCMM-30-e70971-s001.xlsx-morusin-related_targets-Targetnet_pro_0
Genes (72): ABCB1 ABCG2 ACHE ADRA2C AHR AKR1B1 ALOX15 ALPL AOC2 AOC3 AR ARSA BCL2A1 BTK CA12 CA13 CA14 CA4 CA5A CA5B CA6 CA7 CA9 CACNA1B CASP9 CES1 CLK1 CNR2 CTDP1 CYP17A1 CYP19A1 CYP1A2 CYP3A4 DNMT1 DUSP2 DUSP3 DYRK1A ESR2 FYN GPR35 GRIN2B HNF4A HSD17B1 HSD17B3 HSP90AA1 HTR1E HTR6 MDM2 MIF NOS2 NR2F2 NR3C1 NR3C2 PDE4B PLIN1 PLIN5 PPOX PRKCQ PTGS1 PTGS2 PTPN1 PTPN7 RELA RIPK2 RORA TERT TLR9 TUBA1A TUBB2B TYK2 WEE1 XDH

Column: JCMM-30-e70971-s001.xlsx-SuperPred-Gene_name; JCMM-30-e70971-s001.xlsx-morusin-related_targets-SuperPerd
Genes (113): AAK1 ABCC1 ACACA ACACB ADAM10 ALOX12 ANPEP APEX1 C5AR1 CACNA1B CCR1 CDC25B CDC25C CDK1 CDK2 CDK5 CFTR CHRM5 CHUK CLK1 CLK4 CSNK2B CTSD CXCR4 CYP3A4 DCUN1D1 DPP7 DPP8 DPP9 DUSP3 EGLN1 ERAP1 ESR2 F13A1 FCGRT FGR FKBP1A FPR1 FPR2 GCK GHSR GLRA1 GLS GPBAR1 GPR35 GPR55 GRIN1 GRK5 GUSB HCAR2 HDAC10 HDAC11 HDAC2 HDAC5 HDAC8 HDAC9 HIF1A HSD17B10 HTR2C ITGB1 ITK KDM1A KDM4A KEAP1 KIF11 KLF5 LDHB MAOA MAP2K2 METAP2 MIF NFE2L2 NFKB1 NOS2 NR1I2 NR3C2 NR4A1 NTRK3 NTSR2 PDE11A PDE3B PDE4D PDGFRA PIN1 PLAU PRCP PSMB1 PSMB2 PSMB9 PTGER1 PTGS1 PTPN11 QRFPR RORB RPS6KA1 S1PR4 S1PR5 SAE1 SCD SCN3A SLC1A1 SLC2A1 SLC6A5 STK3 TDP1 TFPI THRA TOP2A TRIM24 TTR TYRO3 ULK3 XDH

Column: JCMM-30-e70971-s001.xlsx-Pharmmapper-Unnamed_3
Genes (71): ADH1C AKR1C2 ANXA5 APOA2 AR BACE1 BCAT2 BCHE BMP2 CA1 CA2 CASP3 CASP7 CCNA2 CDK5R1 CES1 CFB CFD CHEK1 CMA1 CTSB DAPK1 DUSP6 EGFR EPHB4 ESR1 ESR2 ESRRG F10 F2 FABP4 FKBP1A GC GSR GSTP1 HCK HSD17B11 HSP90AA1 HSPA8 IGF1R KDR KIF11 LSS MAPK1 MAPK10 MAPK14 MAPK8 MIF MMP13 MMP3 NR3C2 PDPK1 PGR PLA2G10 PLK1 PNMT PPARG PPIA PTPN1 PTPN11 RORA RXRA SEC14L2 SHBG SRC STS TGFBR1 THRB TTR TYMP TYMS

Column: JCMM-30-e70971-s001.xlsx-Pharmmapper-Unnamed_4
Genes (21): ADH1C AURKA BCAT2 CDK2 CYP19A1 ESRRG GSR HSD17B1 HSPA8 IGF1R KDR MAPK14 NQO2 PCK1 PLA2G10 PLK1 PPIA SEC14L2 SULT2A1 THRB TTR

Column: JCMM-30-e70971-s001.xlsx-Pharmmapper-Unnamed_6; JCMM-30-e70971-s001.xlsx-morusin-related_targets-pharmmapper_top_100
Genes (90): ABCD2 ADH1B ADH1C AKR1C2 ANXA5 APOA2 AR AURKA BACE1 BCAT2 BCHE BMP2 BRAF CA1 CA2 CASP3 CASP7 CBR1 CCNA2 CDK2 CDK5R1 CES1 CFB CFD CHEK1 CLPP CMA1 CTSB CYP19A1 DAPK1 DUSP6 EGFR EPHB4 ESR1 ESR2 ESRRG F10 F2 FABP4 FKBP1A GC GSR GSTP1 HCK HSD17B1 HSD17B11 HSP90AA1 HSPA8 IGF1R KDR KIF11 LCK LSS MAPK1 MAPK10 MAPK14 MAPK8 MIF MMP13 MMP3 NOS3 NQO1 NQO2 NR3C2 PCK1 PDE4B PDE4D PDE5A PDPK1 PGR PIM1 PLA2G10 PLK1 PNMT PPARG PPIA PTPN1 PTPN11 RORA RXRA SEC14L2 SHBG SRC STS SULT2A1 TGFBR1 THRB TTR TYMP TYMS

Column: JCMM-30-e70971-s001.xlsx-morusin-related_targets-SwissTargetprediction_pro_0
Genes (37): ABCB1 ABCG2 ACHE ADORA1 ADORA3 ALOX12 ALOX15 BACE1 BCHE CNR1 CNR2 CTNNB1 CXCR2 CYP1A1 CYP1A2 CYP1B1 ERBB2 F10 FASN HSP90AA1 HSP90B1 IDH1 MELK NFKB1 NOS2 PDK1 PRKCA PRKCB PRKCD PRKCE PRKCG PRKCH PTGES PTGS2 PTPN1 RELA SIRT1

Column: JCMM-30-e70971-s004.xlsx-Supplementary_Table2_AD-ralete-Gene_Symbol
Genes (1483): AASDHPPT ABCA1 ABCA3 ABCB6 ABCC6 ABCC8 ABCC9 ABCG1 ABCG5 ABCG8 ABHD10 ABL1 ACAD9 ACADVL ACAN ACE ACE2 ACOD1 ACP5 ACTA1 ACTA2 ACTB ACTC1 ACTG2 ACTN2 ACVR1 ACVR2A ACVR2B ACVRL1 ADA ADA2 ADAM10 ADAM15 ADAM17 ADAM9 ADAMTS1 ADAMTS10 ADAMTS13 ADAMTS16 ADAMTS17 ADAMTS19 ADAMTS2 ADAMTS3 ADAMTS4 ADAMTS5 ADAMTS7 ADAMTSL2 ADAMTSL4 ADAR ADCY6 ADGRG6 ADIPOQ ADM ADM2 ADNP ADORA2A ADRB1 ADRB2 ADSL AEBP1 AFF2 AFF4 AFG3L2 AGA AGER AGK AGL AGO2 AGRN AGT AGTR1 AGTR2 AHCY AHSG AIFM1 AIM2 AIMP1 AKR1B1 AKT1 AKT2 AKT3 ALB ALDH18A1 ALDH1A2 ALDH2 ALDH7A1 ALG5 ALMS1 ALOX5 ALPL ALPP AMACR AMELX AMER1 AMH ANGPT1 ANGPT2 ANGPTL2 ANGPTL6 ANKH ANKRD11 ANO5 ANXA2 ANXA5 ANXA8 AOC3 APC APLN APLNR APOA1 APOA5 APOB APOC2 APOC3 APOE APOH APP AQP1 ARAF ARF1 ARFGEF2 ARG2 ARHGAP31 ARIH1 ARRB2 ARSB ARVCF ASPH ATF3 ATF6 ATIC ATM ATP2B1 ATP2B3 ATP6AP2 ATP6V0A2 ATP6V1A ATP6V1E1 ATP7A AURKA AUTS2 AVP B2M B3GALT6 B3GAT3 B4GALT7 BAG3 BASP1 BAX BAZ1B BBS2 BCAR1 BCHE BCL2 BCL7B BCL7C BCOR BCR BDNF BGLAP BGN BHMT BHMT2 BLM BLTP1 BMI1 BMP1 BMP10 BMP15 BMP2 BMP4 BMP6 BMP7 BMPR1A BMPR1B BMPR2 BORCS7 BRAF BRCA1 BRCA2 BRIP1 BSG BTK BUB1 BUB1B BUB3 BUD23 C12orf57 C3 C4A C5AR1 CACNA1C CALCA CALR CANX CAPN14 CAPN2 CARS1 CASP1 CASP3 CASR CASZ1 CAT CAV1 CAV3 CBL CBS CCBE1 CCDC134 CCDC66 CCL2 CCL20 CCL26 CCL3 CCL5 CCN1 CCN2 CCN3 CCND1 CCR2 CCR5 CD14 CD163 CD19 CD274 CD28 CD34 CD36 CD4 CD40 CD40LG CD44 CD46 CD55 CD59 CD68 CD80 CD86 CD8A CDC42 CDH1 CDH11 CDH13 CDH2 CDH5 CDK13 CDK2 CDK6 CDKL5 CDKN1A CDKN1C CDKN2A CDKN2B CEACAM5 CEBPA CELSR1 CEP152 CEP57 CETP CFAP53 CFDP1 CFH CFL1 CFL2 CFTR CGA CGB3 CHD4 CHD7 CHD8 CHRM3 CHST14 CKB CKM CKMT1B CKMT2 CLCN5 CLCN7 CLDN14 CLDN3 CLDN4 CLN3 CLN6 CLU CMA1 CNMD CNN1 COA6 COG7 COL11A1 COL11A2 COL12A1 COL18A1 COL1A1 COL1A2 COL2A1 COL3A1 COL4A1 COL4A2 COL4A3 COL4A4 COL4A5 COL5A1 COL5A2 COL5A3 COL6A1 COL6A2 COL6A3 COL7A1 COL8A1 COL8A2 COL9A1 COL9A2 COL9A3 COMP COMT COQ8A COQ8B CP CPB2 CREB1 CREB3L1 CREBBP CRELD1 CRH CRK CRKL CRP CRTAP CSF1 CSF1R CSF2 CSF3 CSH1 CSRP3 CST3 CTH CTLA4 CTNNB1 CTSA CTSB CTSD CTSG CTSK CTSL CTSS CTXN2 CX3CL1 CX3CR1 CXCL1 CXCL10 CXCL12 CXCL2 CXCL5 CXCL8 CXCL9 CXCR2 CXCR4 CYBA CYBB CYCS CYFIP1 CYP11B2 CYP19A1 CYP21A2 CYP27B1 CYP2C9 CYSLTR1 D2HGDH DAB2IP DARS1 DAZ1 DCHS1 DCN DDIT3 DES DGCR8 DISP1 DKC1 DKK1 DLG4 DLK1 DLL1 DLL4 DLX3 DLX5 DMD DNAH6 DNAH8 DNAJB11 DNAJB6 DNAJC24 DNAJC30 DNMT1 DNMT3A DNMT3B DOCK6 DOCK8 DPF2 DPP4 DPYSL5 DROSHA DSG1 DSP DSPP DSTN DUT DVL1 DYNC2H1 DYNC2LI1 DYRK1A ECE1 EDN1 EDN2 EDN3 EDNRA EDNRB EFEMP1 EFEMP2 EFL1 EFNB2 EGF EGFLAM EGFR EGR1 EHMT1 EIF2B2 EIF4H ELAC2 ELANE ELN ELSPBP1 EMG1 EMILIN1 ENAM ENG ENO2 ENPP1 ENTPD1 EOGT EP300 EPAS1 EPG5 EPHB4 EPO ERAP1 ERBB2 ERBIN ERCC4 ERCC6 ERCC8 ERG ESR1 ESR2 ESS2 ETS1 ETV7 EXT1 EXT2 EYA1 EYA3 EZH2 F10 F13A1 F2 F2R F3 F5 F7 F8 F9 FABP1 FABP3 FABP4 FADS1 FAS FASLG FAT4 FBLN1 FBLN2 FBLN5 FBN1 FBN2 FBN3 FCGR1A FCGR2A FCGR3A FCGR3B FCN3 FDFT1 FGA FGF1 FGF10 FGF16 FGF17 FGF18 FGF2 FGF20 FGF21 FGF22 FGF23 FGF3 FGF4 FGF5 FGF6 FGF7 FGF8 FGF9 FGFR1 FGFR2 FGFR3 FGGY FHDC1 FHIT FHL1 FKBP10 FKBP14 FKBP6 FLCN FLI1 FLNA FLNB FLNC FLT1 FLT4 FMOD FMR1 FN1 FNDC5 FOS FOXC1 FOXC2 FOXE3 FOXH1 FOXL2 FOXO1 FOXO3 FOXP1 FOXP2 FOXP3 FTL FURIN FXN FYRD1 G6PD GAA GALC GALNS GALNT17 GALNT3 GANAB GAPDH GAS1 GATA2 GATA3 GATA4 GATA5 GATA6 GBA1 GBE1 GDF15 GDF2 GDF5 GFAP GGCT GH1 GHR GHRL GJA1 GJA4 GJA5 GJA8 GJB2 GJC2 GLA GLB1 GLI1 GLI3 GLMN GLS GLS2 GNA11 GNA14 GNAQ GNAS GNB1L GNB2 GNG2 GNPTAB GNS GORAB GOT2 GP1BA GP1BB GP6 GPAT4 GPC3 GPT GPX1 GRN GSAP GSK3B GSR GSTP1 GTF2I GTF2IRD1 GTF2IRD2 GTF2IRD2B GTF3A GUSB GZMB H2AX H3-3A H3-3B H3-4 H3-5 H3-7 H3C12 H3C13 HAMP HAND1 HAND2 HAPSTR1 HAS2 HBB HBEGF HCN4 HDAC1 HDAC4 HDAC6 HDAC9 HEATR3 HEY1 HEY2 HEYL HGD HGF HGSNAT HIF1A HIP1 HIRA HLA-A HLA-B HLA-DPB1 HLA-DQA1 HLA-DQB1 HLA-DRB1 HLA-DRB3 HMGA2 HMGB1 HMGCR HMOX1 HNF1A HNRNPK HP HPD HPGD HRAS HSD11B2 HSP90AA1 HSPA4 HSPA5 HSPA8 HSPB1 HSPD1 HSPG2 HTR2A HTRA1 HYAL1 IBSP ICAM1 IDH1 IDH2 IDUA IFIH1 IFITM5 IFNA1 IFNG IFNGR1 IFT56 IGF1 IGF1R IGF2 IGFBP1 IGFBP2 IGFBP3 IHH IKBKB IKBKE IL10 IL12A IL12B IL13 IL17A IL18 IL18R1 IL18RAP IL1A IL1B IL1R1 IL1RAPL2 IL1RN IL2 IL22 IL23R IL2RA IL33 IL33R IL36R IL4 IL5 IL6 IL6R IL7 ILK INF2 INS INSR IPO8 IRX4 ISL1 ITGA1 ITGA2 ITGA2B ITGA3 ITGA5 ITGAM ITGAV ITGB1 ITGB3 IVD JAG1 JAK1 JAK2 JAK3 JAM3 JARID2 JMJD1C JPH2 JUN JUNB KCNAB2 KCNE2 KCNE5 KCNH2 KCNJ11 KCNJ2 KCNK3 KCNMA1 KCTD7 KDM6A KDR KEAP1 KIF27 KIF5B KIF6 KIFBP KIT KL KLF15 KLF2 KLF4 KLHL33 KLK1 KMT2C KMT2D KNG1 KRAS KRIT1 KRT20 LAMB1 LAMP2 LARS2 LCAT LCN2 LDHC LDLR LDLRAP1 LEF1 LEFTY2 LEP LGALS3 LIMK1 LIPC LMNA LMX1B LOX LOXL1 LOXL3 LOXL4 LPA LPL LRP1 LRP2 LRP5 LRP6 LRPPRC LRRC14B LRRC56 LRTOMT LSM1 LTBP1 LTBP2 LTBP3 LTBP4 LTF LUM LUZP1 LYPD3 LZTR1 MAGI2 MAML1 MAML2 MAML3 MAN2B1 MAP1B MAP2K1 MAP2K2 MAP3K3 MAP3K7 MAPK1 MAPK10 MAPK14 MAPK3 MAPK8 MAPKBP1 MAPT MAT2A MAX MB MBD6 MBP MCM4 MCPH1 MCTP2 MDC1 MDM2 MECOM MECP2 MED12 MED13L MEF2C MEFV MEIS2 MEPE MET METTL27 MFAP2 MFAP5 MFGE8 MFN2 MGAM MGP MIA3 MIB1 MID1 MIF MKRN3 MLX MLXIPL MME MMEL1 MMP1 MMP10 MMP12 MMP13 MMP14 MMP17 MMP2 MMP3 MMP7 MMP8 MMP9 MNT MPG MPO MPV17L MRE11 MRPL58 MSTN MSX2 MT-ATP6 MT-ATP8 MT-CO1 MT-CO2 MT-CO3 MTHFD1 MTHFR MTOR MTR MTRR MTX3 MUC1 MUS81 MXD1 MXD4 MYBPC3 MYC MYCN MYD88 MYH10 MYH11 MYH14 MYH2 MYH3 MYH6 MYH7 MYH7B MYL1 MYL3 MYL4 MYLK MYLK2 MYOCD MYOZ2 MYOZ3 MYPN MYRF NAA10 NAB2 NABP2 NAGLU NAMPT NAV1 NBN NCF1 NDE1 NDUFA13 NDUFAF2 NEDD4L NEMP2 NEU1 NEURL1B NEXN NF1 NFATC1 NFE2L2 NFIX NFKB1 NFKBIA NHP2 NINJ1 NIPA1 NIPA2 NIPBL NKAP NKX2-1 NKX2-5 NLRP3 NNMT NOD2 NODAL NOG NOP2 NOS1 NOS2 NOS3 NOTCH1 NOTCH2 NOTCH3 NOTCH4 NOX1 NOX4 NPC1 NPC2 NPHS1 NPPA NPPB NPPC NPR2 NPR3 NPY NR2F2 NR3C2 NRAS NRXN1 NSD1 NSD2 NSMCE2 NSUN2 NSUN5 NT5E NTM NTN1 NTRK1 NXPH4 NYX OGN OGT OLR1 OOSP1 OSM OSTM1 OTC P3H1 P4HA2 P4HB PACS1 PAFAH1B1 PALB2 PALMD PAPPA PARP1 PAX3 PAX6 PCNA PCSK9 PDCD1 PDE1C PDE3A PDE4A PDE5A PDE9A PDGFA PDGFB PDGFRA PDGFRB PDIA2 PDLIM1 PDLIM3 PDLIM5 PDPN PDSS1 PECAM1 PEPD PEX1 PF4 PGF PGGHG PGM3 PGR PHACTR1 PHEX PICALM PIEZO1 PIEZO2 PIGL PIGN PIGW PIK3C2A PIK3CA PIK3CB PIK3CD PIK3CG PIK3R1 PIK3R2 PINK1 PITX2 PKD1 PKD2 PKHD1 PKM PKP2 PLA2G10 PLA2G2A PLA2G7 PLAT PLAU PLAUR PLCE1 PLCH1 PLCL1 PLD1 PLG PLN PLOD1 PLOD2 PLOD3 PLS3 PLTP PLXNA2 PLXND1 PMPCA PMS2 POLG POLR1A POMC PON1 PON2 POSTN PPARA PPARG PPARGC1A PPBP PPIA PPP1CB PPP1R13L PPP2R5D PPT1 PRDM16 PRDM5 PRDM9 PRDX1 PRDX2 PRF1 PRICKLE1 PRKAA1 PRKAB1 PRKACA PRKACB PRKACG PRKAG2 PRKCB PRKCD PRKCZ PRKG1 PRL PROCR PRODH PRTN3 PSAP PSAPL1 PSMG1 PTCH1 PTEN PTGER1 PTGER3 PTGER4 PTGES PTGIS PTGS1 PTGS2 PTH PTH1R PTHLH PTK2 PTPN11 PTPN14 PTPN22 PTPN3 PTPRC PTX3 PUF60 PXDN PYCR1 RAB7A RAC1 RAD21 RAF1 RAI1 RAN RAP1B RAP1GDS1 RASA1 RB1 RBFOX2 RBM20 RBM8A RBP4 RBPJ RELA RELN REN RERE RET RETN RETNLB RFC2 RFWD3 RHOA RHOD RIGI RIN2 RIPK3 RIPPLY2 RNASE13 RNF213 ROBO1 ROBO4 ROCK1 ROCK2 ROR2 RPL11 RPL15 RPL18 RPL26 RPL36A-HNRNPH2 RPL5 RPS4X RPS6KA3 RPS6KB1 RPS9 RPSA RRAD RRAS RRAS2 RREB1 RRP15 RUNX1 RUNX2 RYR1 RYR2 S100A12 S100A4 S100A9 S100B S1PR1 SAA1 SAMHD1 SAP130 SATB2 SCARB1 SCARB2 SCN5A SDF4 SDHB SDHC SDHD SEC16A SEC24C SEC24D SELE SELL SELP SELPLG SEMA3E SERPINA1 SERPINA4 SERPINC1 SERPINE1 SERPINF1 SERPINF2 SERPINH1 SETD2 SF3B2 SGO1 SHANK3 SHBG SHH SHOC2 SHOX SI SIRT1 SIRT6 SIX3 SKI SKIC2 SKIC3 SLC13A3 SLC17A5 SLC19A1 SLC20A1 SLC25A16 SLC25A4 SLC26A5 SLC2A1 SLC2A10 SLC2A11 SLC2A12 SLC2A13 SLC2A14 SLC2A2 SLC2A3 SLC2A4 SLC2A5 SLC2A6 SLC2A7 SLC2A8 SLC2A9 SLC30A5 SLC34A1 SLC34A3 SLC39A13 SLC5A2 SLC5A4 SLC5A9 SLC68A1 SLC8A1 SLC9A2 SLC9A4 SMAD1 SMAD2 SMAD3 SMAD4 SMAD6 SMAD7 SMAD9 SMARCA1 SMARCA2 SMARCA4 SMARCA5 SMARCD1 SMC3 SMIM19 SMO SMOC1 SMTN SMYD2 SNAI1 SNCA SNIP1 SOAT1 SOD1 SOD2 SOD3 SORT1 SOS1 SOST SOX10 SOX18 SOX2 SOX9 SP1 SP4 SP7 SPARC SPDYE4 SPECC1L SPEN SPINK5 SPP1 SPRED1 SPRED2 SPTBN1 SRC SRCAP SREBF1 SREBF2 SRF SRFBP1 SRRT SRSF6 SRY SSC4D SST STAG3 STAMBP STAMBPL1 STAT1 STAT3 STAT6 STEAP3 STK11 STX1A SUCLG1 SWAP70 SYK TAB2 TAF2 TAGLN TALDO1 TBL2 TBX1 TBX2 TBX20 TBX22 TBX3 TBX5 TCF25 TCF3 TCF7L2 TCIRG1 TCN2 TDRD10 TEK TELO2 TENT5A TERT TF TFAP2A TFEB TFRC TG TGFB1 TGFB2 TGFB3 TGFBR1 TGFBR2 TGFBR3 TGIF1 TGM2 THBD THBS1 THBS2 THSD1 THSD4 THY1 TIMP1 TIMP2 TIMP3 TIMP4 TINF2 TLL1 TLN1 TLR2 TLR3 TLR4 TLR7 TM2D3 TMBIM1 TMEM260 TMEM270 TMEM38B TMEM43 TMTC3 TNC TNF TNFRSF11A TNFRSF11B TNFRSF1A TNFRSF1B TNFSF10 TNFSF11 TNFSF13B TNNI3 TNNT2 TNXB TP53 TPM1 TPM2 TPM3 TPP1 TRAF7 TREX1 TRIM25 TRIM50 TRIO TRIP11 TRIP13 TRPV1 TRPV4 TSC1 TSC2 TSHR TTN TTR TUBGCP5 TUG1 TWIST1 TXN TYK2 TYR TYROBP UBE3A UBE4B UBR5 UFD1 UGT8 ULK4 UPF3B UQCRC1 VCAM1 VCAN VCL VDR VEGFA VEGFC VHL VIM VKORC1 VLDLR VPS37D VTN VWF WAC WAS WDR44 WDR90 WFDC11 WNT1 WNT4 WNT5A WNT7B WT1 XBP1 XDH XYLT2 YWHAB YWHAG YWHAQ YWHAZ ZBTB24 ZEB2 ZFPM2 ZFYVE9 ZIC3 ZMPSTE24 ZMYM3 ZMYND10 ZNF423 ZNF462 ZNF469 ZNF804A
